Source: Rummagene, which extracts columns of genes from supplementary tables. Genes are given as human symbols even where the study used another organism, and not in the table's order.

Genes (7): CXCL1 IL23A IL1B CXCL8 IL6 IL1A TNF
Column: 41598_2020_Article_58773.nxml--Epidermal_keratinocytes; 41598_2020_Article_58773.nxml--Dermal_fibroblasts
Caption: pro-inflammatory cytokines e.g. IL-1α, IL-6 and IL-8 in infected fibroblasts on both transcriptional (Table **3**)  Expression of genes encoding pro-inflammatory cytokines by dermal fibroblasts (n = 2 experiments) after tryptanthrin (TRP) treatment of non-infected or Trichophyton benhamiae DSM6916-infected cells-fold gene expressioncontrol—IL1A4872IL1BTNFIL6CXCL8IL23ACXCL1

Paper: PMC7002663
